Paper: PMC3212933
Gene lists read by software from the paper's tables and supplementary files (Rummagene). Names were converted to human gene symbols, whatever the organism studied; row order is not kept.

Column: 1755-8794-4-76-S2.XLS-Table_S2-GENE
Caption: to the changes described in Table 1, as already proposed by Segal et al. [**2**]  Additional file 2Genes that contributed most significantly for the 22 altered modules shown in table 1. List of genes that most contributed for the non-redundant modules identified in this work. This file describes gene names, scores and p-values for each module in distinct melanoma categories: tumor subtype, melanoma progression, cancer stage, metastasis site and clinical outcome  Click here for file
Genes (87): ACTN4, ADGRG1, APP, AQP3, ARL4D, BST2, C1R, CAPG, CCL18, CCN1, CCN2, CCR1, CD44, CD5, CD53, CD93, COL17A1, COL3A1, COL4A1, CRK, CXCL13, DFFA, DPP4, DSC3, EDNRB, EMP1, ERBB2, EVI2B, FBLN1, FBLN5, FBN1, FGL2, FXYD3, FXYD5, FXYD6, GGT7, GNAI2, GPR35, GRIN2B, HLA-F, IGFBP4, IMPA2, IRF7, KLK13, KLK6, KLK7, LAMA3, LAMA4, LMAN1, LOXL3, LPL, LSAMP, LTA4H, LUM, MMP9, MSH6, MTPN, MYC, MYO1E, MYO5A, NFYC, NMU, NUCB2, OAS1, OGG1, P2RX1, PIK3R3, PLAU, PLCG2, POSTN, PTGS1, PTK2B, PTPRE, RAP2A, ROBO1, S100P, SGCE, SLPI, SPRY1, ST3GAL5, ST6GAL1, TGFA, THBS1, THBS4, TPBG, UCHL3, VWF
